Gene lists read by software from the paper's tables and supplementary files (Rummagene). Names were converted to human gene symbols, whatever the organism studied; row order is not kept.

Genes (5): PI4KA, RTN4IP1, EIF3I, NUP214, ZFR
Column: 12943_2019_943_MOESM3_ESM.docx-0-Gene_symbol
Caption: designed and qRT-PCR was employed to detect the top six upregulated circRNAs (Additional file **3**)  Supplementary tables (Table S1-S11.) (DOCX 45 kb)

Genes (12): NFAT5, TAOK2, BTRC, ELK1, COL1A1, EP300, PPP3CA, RASGRP2, SRC, TRAF3, RARA, ARNT
Column: 12943_2019_943_MOESM3_ESM.docx-3-Table_S4_Table_S4-1_Target_genes_of_miR-361-3p
Caption: designed and qRT-PCR was employed to detect the top six upregulated circRNAs (Additional file **3**)  Supplementary tables (Table S1-S11.) (DOCX 45 kb)

Genes (9): MEF2C, APH1A, MAPK10, PPP5C, MAPK9, PPP2R5C, NR4A1, TPM3, COL6A2
Column: 12943_2019_943_MOESM3_ESM.docx-4-Table_S4-2_Target_genes_of_miR-615-5p
Caption: designed and qRT-PCR was employed to detect the top six upregulated circRNAs (Additional file **3**)  Supplementary tables (Table S1-S11.) (DOCX 45 kb)

Genes (264): ZC3H4, SLC1A4, PPM1B, GADD45A, FOXK2, TTC7A, CTDP1, SERINC2, DNAJC6, ASPH, ACAP2, PDSS1, GNB1, INTS1, NOMO3, USHBP1, UTP4, MFN2, P2RX4, LRIG1, TTLL5, HAUS6, ADAMTS9, RPS8, GARIN1A, FNDC3B, UBE3B, MYO10, EBF1, COL1A1, CNTROB, MINK1, THADA, FCSK, NUFIP2, RASAL2, CAND2, ANKHD1, BANP, AFF3, NOLC1, ABL1, SLTM, PRKDC, EEIG1, BFAR, PDPR, RBM5, ZNF354B, SLC9D1, FANCA, LCOR, MID2, THBS1, SIK3, TLK1, DNMT3B, SLC66A2, PFKP, SPECC1, PI4KA, ARHGAP10, HNRNPC, SMPD4, HEATR5A, RRBP1, USP1, SLC19A1, STX1A, MCOLN2, UBA52, PHC3, ANAPC7, PICALM, LIG1, FUBP3, LMO1, SFMBT2, GSK3B, SHROOM3, RYR1, AEBP2, RNF121, RPS19, TRPC4AP, UBE3A, TOLLIP, IL4R, PPP4R1, NUP54, GLG1, PGLS, UBAP2, GABPB1, SMAD6, RFWD3, ZNF652, ATXN10, ASH1L, CCDC124, LPP, ANKHD1-EIF4EBP3, SCAP, CBFA2T2, PTPRF, RPL18A, EIF4G3, CREB3L2, PTK2, VDAC3, GPBP1, SIRT7, GRB10, TRIM35, ITGAL, TRUB2, FBXW9, CAPNS1, VGLL4, PRRC2C, SSH2, AKAP8L, METAP2, SETD5, WAC, MFNG, PCBP2, NHS, DHCR24, RAB11FIP1, RHOT1, CACTIN, EXOC6B, DDX11, MRPS5, GRIK5, NEK6, DCAF6, DNA2, ZMYM2, CERS6, IKBKB, SPIDR, MARK3, ATP1A3, GALNT17, ST3GAL3, IFT46, UGGT2, TMEM245, DIDO1, TBCD, CRISPLD2, RERE, TLE4, ATIC, FARP2, NUP155, ZFAND3, MYT1L, NFATC1, RUSC2, FGF14, SYTL3, ATAD2B, CAMSAP1, LAPTM4A, TNRC6C, PDE4D, UBE2D2, CLK3, UCK2, SMYD3, PIP5K1C, STK40, MYBBP1A, PRKCA, SALL4, DHX33, MAP4K2, RTN4IP1, GAPVD1, NT5C3B, EPHX2, LARP1B, BTBD7, KDM4B, MTCL2, ZFR, PRKCI, MED1, EIF6, CEP192, CTNNA2, PPP2R3B, RAPGEF1, MYH9, GFPT1, WDR27, EEF1A1, CRIM1, ACTR3B, EIF3I, SNX27, CECR2, PC, ARVCF, LRBA, HIBADH, RASGRF2, ANTXR1, USP54, TRIM33, VPS35L, PARP8, INPP5D, GLB1, NUP214, USP22, RFX2, PPP1R12A, FIP1L1, TTBK2, DCUN1D4, CHAF1A, SLC25A43, TP63, USP9Y, SCN8A, ACSF3, ARID1B, C6orf132, WSB1, MYBL2, TBC1D14, RBM19, PIMREG, TTC7B, PGS1, USP32, MYO9B, MPPED2, NLK, TMEM181, SLC25A25, LDLR, PHAF1, CREB5, TLE1, SEC24A, GATAD2A, PPP1R13L, VIRMA, STIL, ARHGEF12, SMARCA2, CASTOR2, DCAF8, EFEMP1, DLG1, NDST1, TMEM91, OTUD7A, CSNK1G1
Column: 12943_2019_943_MOESM2_ESM.xls-up_16HBE-T_vs_16HBE-GeneSymbol
Caption: 1. Differentially expressed circRNAs were displayed through fold change filtering (Fig. 1a, Additional file **2**)  Microarray analysis of up-regulated circRNAs. (XLS 765 kb)

Paper: PMC6340182
